Paper: PMC4141326
Source: Rummagene, which extracts columns of genes from supplementary tables. Genes are given as human symbols even where the study used another organism, and not in the table's order.

Column: PPL-21-828.nxml--Reference_gene_symbol
Caption: **2**  Selected genes and model proteins used for structure prediction. Bold ID of PDB indicates that the reference protein itself was detected in PDBAIM2CARD15CD82CSF1RCSF3CSF3RDHCR24ERCC3GRB7HGFHOXB2IFNGR2LCN2LMO2LTB4RMMP14MMP8MPLPADI4PECAM1PI3RARAS100A2SEPT9SLC22A18SPI1SPP1STAT5ASYKTIE1TM7SF3TRIP6VAMP8
Genes (33): AIM2, CD82, CSF1R, CSF3, CSF3R, DHCR24, ERCC3, GRB7, HGF, HOXB2, IFNGR2, LCN2, LMO2, LTB4R, MMP14, MMP8, MPL, NOD2, PADI4, PECAM1, PI3, RARA, S100A2, SEPTIN9, SLC67A1, SPI1, SPP1, STAT5A, SYK, TIE1, TM7SF3, TRIP6, VAMP8
